Paper: PMC10093419
Gene lists read by software from the paper's tables and supplementary files (Rummagene). Names were converted to human gene symbols, whatever the organism studied; row order is not kept.

Column: ntnov07p0270.nxml--Sample
Caption: are obtained with good percentage yield. Details of complex composition are summarised in Table **7**  Complex composition of transition metal-Mg tartarate complexes (C1 to C6)C1C2C3C4C5C6
Genes (5): C2, C3, C4A, C5, C6
